Gene lists read by software from the paper's tables and supplementary files (Rummagene). Names were converted to human gene symbols, whatever the organism studied; row order is not kept.

Genes (5): RSPO3 NRXN3 RETN AKR1C3 MAN1A2
Column: 12672_2025_Article_3318.nxml-Table_1-MR

Paper: PMC12317957
